Source: Rummagene, which extracts columns of genes from supplementary tables. Genes are given as human symbols even where the study used another organism, and not in the table's order.

Genes (7): C5 C7 C2 C12orf57 C3 C9 C6
Column: Table_1.DOCX-2-Code
Caption: available patient metadata for cases and controls were obtained and are herein presented in **Supplementary Tables A2**  Click here for additional data file

Paper: PMC8571017
